Paper: PMC7754526
Gene lists read by software from the paper's tables and supplementary files (Rummagene). Names were converted to human gene symbols, whatever the organism studied; row order is not kept.

Column: main.nxml--Quadrant_Group
Caption: divided into 7 groups according to the extent of labral tear seen at arthroscopy (**Table 1**)  Quadrants Involved Per GroupG1G2G3G4G5G6G7
Genes (6): BAG6, C6orf47, CLIC1, GPANK1, MSH5, PRB3
